Paper: PMC6583995
Source: Rummagene, which extracts columns of genes from supplementary tables. Genes are given as human symbols even where the study used another organism, and not in the table's order.

Column: pone.0217343.s004.xlsx-S2A_Table-Palevioletred3_module-Unnamed_2
Caption: positively correlated with malignancy scores (Fig 2). The Palevioletred3 module included 43 unique genes (**S2 Table**)  Gene co-expression networks.List of component genes of individual modules in each tab: Genes in Palevioletred3 module; Genes in Floralwhite module; Genes in Darkorange2 module; Genes in Darkorange module.(XLSX)  Click here for additional data file
Genes (34): ABCB8 ALDH6A1 ALYREF ARRB1 ATXN7L3 CCDC43 CHD9 CNOT9 DAP3 DCAF7 FAXDC2 FCHSD1 FNIP2 GLE1 GSE1 HNRNPAB KMT2B LOC102724594 MTMR3 NBR1 PDCD5 PFDN2 PHC2 PSKH1 SMARCE1 TBC1D13 USP22 VMA12 VPS53 YBEY ZBTB38 ZC3H6 ZDHHC7 ZNF236

Column: pone.0217343.s004.xlsx-S2B_Table-Floralwhite_module-Unnamed_2
Genes (50): ABLIM1 ALG5 ANKRD6 ARHGEF10L ARPC1B ATP9A BCL7B BOC BSDC1 CALCOCO1 CAPN1 CC2D1B CCL2 DDIT3 DVL1 ECSCR EXOSC8 GPHN GPR137B JMJD6 KIAA0753 LPIN3 LRRC1 LY96 MICALL1 NDUFAF2 NF2 NIBAN2 P2RX4 PEDS1 PPL PTPA RETREG2 RILPL2 RPA3 RXRA SAT1 SEC61B SPCS2 SREBF1 SUN1 TGDS TMSB10 TOM1L2 TRIM41 UBE3B UROD WWP2 ZFYVE9 ZNF639

Column: pone.0217343.s004.xlsx-S2C_Table-Darkorange2_module-Unnamed_2
Genes (46): ANK2 ANLN ASPM BRCA2 CCDC171 CCNE1 CDCA3 CDCA8 CDK1 CEBPB CENPE CENPL CENPQ CHAF1B CKAP2 ECT2 GAS7 HECTD3 IRF2BP2 JAZF1 MELK MTFR2 MXD1 MYBL2 MYLIP NCAPG PACSIN2 PER3 PLEKHA4 PLK1 PLXDC1 POLE RACGAP1 RAD18 RCC1 RRM1 SAMM50 SEMA3B STK39 TFRC TGIF2-RAB5IF TOP2A TPX2 UBE2C UBE2T ZBTB47

Column: pone.0217343.s004.xlsx-S2D_Table_-Darkorange_module-Unnamed_2
Genes (79): ACBD3 ADAMTS2 BIRC3 BMP1 C11orf24 CALU CD86 CDR2L CKAP4 COL15A1 COL16A1 COL1A1 COL3A1 COL4A1 COL4A2 COL5A1 COL5A2 COL6A1 COL6A3 COQ8A CREB3L1 ECD EIF3L EIF4B ELK3 ENG ENSA FKBP10 FLVCR1 FN1 GGT7 GPR180 HSD17B14 HTATIP2 JAM3 KARS1 KDELR2 KIRREL1 LMAN1 LOX LOXL2 LTAP1 MAGED1 MCM4 MCOLN1 MMP14 NCAPH2 NES NID1 OLFML2B PDGFRA PDIA5 PEX7 PLOD2 PLVAP PMVK POGLUT2 PXDN RAD1 RANBP17 RCN3 RNASEH2B RNF5 ROR2 SERPINH1 SLC22A17 SPARC SPDL1 TBC1D22A TBL2 TCF25 TF THBS2 TLR2 TMEM184B UGDH XKR8 ZBED8 ZNF366
